Gene lists read by software from the paper's tables and supplementary files (Rummagene). Names were converted to human gene symbols, whatever the organism studied; row order is not kept.

Genes (1030): MR1, ARHGAP29, SLC25A33, NUDCD1, ARRDC5, ARID1A, NRIP1, ITPR2, PAWR, ARRDC4, ARFGEF2, PRELID3B, WWP2, CCDC66, HAUS3, NOLC1, CBR4, OGN, SBF2, USP38, EDN2, SMOC1, NEIL2, RGS19, RADIL, ADCY3, TOMM7, TSHZ1, SDHA, NAB1, ASB8, CCNT2, CHD6, NAGLU, CLOCK, UBE2D1, ZNF257, KLLN, AKAP13, CHN1, THEM6, SSPN, PLEKHG1, PHF21A, BCAR3, GMDS, CCDC184, IBA57, TIAL1, SLC16A1, NDUFS7, PDE4C, FGD5, RHCG, CEP152, GIT2, MYRFL, ERI1, LRPPRC, HAAO, DNAJB4, ZBTB38, MESD, BTBD10, STN1, SOX6, LSM1, RABGAP1, ZMAT2, BCL2, MYO1D, COA3, TMEM165, PTGR3, PPARD, ZBTB2, CLDN12, ADM, CPSF7, CYP20A1, PCDH18, POLI, GSPT1, PDE11A, C22orf31, DDX47, LIN7C, KCNJ11, LRGUK, PPP6R3, TCF21, CLEC18A, ZBTB10, MKLN1, SGCD, NTHL1, ASB2, ZNF585B, ATXN1, RPS10, CWC27, ASTN2, FOXC1, TMEM256, LRSAM1, MME, DMAC2L, OSBPL3, POP4, CRYGS, CEP170, TWIST1, ASPM, NEK10, ATP9A, PET100, ARHGAP25, MAP3K13, ERCC1, GALNT9, LNPK, PCSK2, ZPR1, SCARF1, LXN, ZFPM2, ITGA9, NADK, NHLRC2, TBC1D19, CCDC186, TRIM73, IER5, MYO15A, ANO1, TEX14, HEATR5B, MCC, SMARCD1, TMBIM1, VPS53, RASA2, PDGFRA, ATAD2B, KRTCAP3, TASOR, AKAP11, BEST3, HOXC6, MYNN, MARF1, SLK, PPFIA4, CLINT1, PDE3A, UTP11, CCN3, MCOLN1, BDNF, SNX31, FGF5, MRPL55, EDN1, SLC8A1, ISL1, EYA1, CWF19L2, HERC3, COPB1, KIF11, ARHGEF16, AMBRA1, ABI2, USP50, MUSK, BNIP3, LRIG2, EDNRA, ISCA2, PLEKHF1, TSPAN31, DAZAP1, CLDN23, SGIP1, KIAA0513, PIK3R1, PTGDS, TNRC6A, CAND1, FN1, SLC25A37, E2F3, AKNA, LCN12, LGR4, MAPK11, PRKN, MIS18A, ARL15, RHOB, CACNA1D, GPBP1, MAPK4, BCDIN3D, SFMBT1, QKI, PPM1J, NGFR, TMEM183A, GFPT1, NOL8, WNT3, EMSY, CEP120, MTA3, ASCL2, ZNF365, SLC5A11, TSPAN14, LDLRAD2, SYT1, VPS29, SLC39A8, SLC5A3, TMEM161B, LCORL, TCF7L1, GRHL2, PP2D1, FOXD4L1, MPPED2, MED13L, ADO, PRKCZ, NGF, GIMAP5, CLIC4, CAMP, GPATCH2, LTBP2, SEC61A1, TNS3, KIF6, KYAT3, MAP9, FES, GMPR, FOXP1, BACE1, CHAC1, AP5Z1, PHACTR1, ILRUN, EFTUD2, DYNC2LI1, METTL15, PSMB7, NPR3, AFG1L, CLCNKA, CAMK1D, CAST, PEPD, TMEM176A, ABLIM3, NKD1, NCR3LG1, ATPAF2, AEBP2, ADK, SORCS3, SORBS1, BCL7A, GPN1, TTC28, CFAP70, UNC5C, CPEB4, HEY2, KIF5B, PSMD11, COG2, UPF3A, AGTRAP, RGS7BP, RAPGEF5, CACFD1, SNX24, ZNF618, HIVEP3, GPD1, FARP2, REEP1, RELA, RNF168, HIBADH, PINX1, PLEKHS1, KDM5A, BMAL1, SP140L, PLEKHF2, UGP2, PRADC1, ANAPC10, FOLH1, PEX13, ADAMTSL2, MRPL23, PRL, CATIP, THBS2, IMPA1, H2BC15, IRAK1BP1, KLHL29, AP1G1, TSHZ3, SUB1, AGBL2, FBXL7, SOS2, CD46, UBE2E3, IK, RCOR2, DDB2, CNTNAP5, TM7SF3, RABEPK, HTRA1, MGRN1, ZFAT, TSPAN2, KIF24, MPP7, CMTM5, PALS2, TRIM47, CDKAL1, ARHGAP15, SYNE1, RND1, SOX5, C12orf75, MAD1L1, ADCY7, COPRS, TDO2, STMN3, LIN54, EMID1, HSPG2, STEAP1B, RPS6KB1, HFE, TFCP2L1, CNTN5, TBX2, RGS6, ERLIN1, H1-7, CYP1A1, NSUN6, RYK, CEP68, GOSR2, ITGB5, HSD17B14, AGAP5, CHP1, SENP2, DNMT3B, MYEOV, DDHD2, SCAMP1, ZNF652, PSMA6, COX14, SNX5, CDYL2, MYOZ1, MRAS, IGF2BP1, IRX1, NOD2, COBLL1, SLC15A2, DIXDC1, ARVCF, ADH4, ATG9B, CTSZ, MARCHF10, NUCB2, PLPP3, ZNF827, FAM174B, TSHZ2, APOC3, HOXA2, APOLD1, ITPRID2, SDCCAG8, SNX11, SKAP2, PNKD, FOXF1, PTPRD, NCALD, OPRL1, HGFAC, RPL21, COL21A1, ROR2, SEMA4A, ANKIB1, TRABD2B, NPNT, GUCY1B1, RAB11FIP5, ENTPD4, MIEF2, MRC2, F7, TP53INP1, ESR1, NDFIP1, PRR14L, NMT1, SPPL2A, GDAP1L1, EIF5, SLC4A1AP, BICC1, SLC6A3, FDXACB1, PRORP, IDH2, FIP1L1, RRAD, MRPS6, TAS1R3, POFUT4, WT1, PLAC9, HSF2BP, SP110, THADA, SRF, PPM1E, YEATS2, REEP3, ATP11A, ZFHX3, DAG1, PSMD5, PRKCD, ZNG1A, HECTD4, YWHAE, MYH7, HHIP, WASF3, BNIP3L, ADCY5, HOXD3, DCLK2, KLF5, CTSD, PALLD, ATP1B1, RGCC, GIMAP4, SLC25A26, BMF, ARFGAP2, MEF2A, DENND1B, CEP112, SKAP1, HMGA1, GUCY1A1, HTR4, LDAF1, STXBP2, MAD2L2, AKAP10, TCF7L2, PREX1, FCMR, SEM1, LYRM1, MYO9B, COL27A1, SAYSD1, TXNDC5, HIPK2, SLC2A8, FANCF, RMND1, HERC4, RAPH1, KANK2, PPAN, RNF145, FAM219B, PELI1, FAM131C, STAG1, PSMB5, POLL, CCDC77, PRICKLE2, PACRG, ABHD8, ATP2B1, FHL2, ZNF467, SEC14L1, NIBAN1, TRAPPC9, IRF5, GALNT4, SLC2A12, REPIN1, SLC20A2, IMMT, ZNF263, WDR72, CENPN, HDGFL1, UBASH3B, SAMD5, GPR63, TBL1XR1, PEX14, PSMD14, BCAR1, ALPK3, RAF1, TNFSF12, HOXC10, RNFT1, TYR, MSRB1, RNF130, CREB5, ZNF423, WDR7, BRD7, SRFBP1, LRRC69, BMERB1, RBM47, SLC17A1, DEPP1, IKZF2, UNC45A, VGLL4, CACNB2, ZNF521, BCL11A, SLC35F1, RGMB, TRIP12, GOPC, FOXO3, DDI2, OCIAD1, PRKCE, ESD, ARNT, PARP4, LOXL1, CYP2C18, TEPSIN, MZT1, COMMD7, STBD1, KIAA0753, AOC1, RASIP1, KAT2B, IGF1, SKA3, ERBB4, PLEKHA7, FGGY, CEP131, NPM3, CYP2U1, EFEMP1, IPO11, LATS2, AP5B1, ATP5F1D, CASP9, FNDC11, C17orf75, SCMH1, ACMSD, SETD1B, AKR1B15, TNIP2, SPATS2L, BANP, FBF1, VMA12, RASL11A, ZNF385B, ALDH3B1, PHETA1, MEX3A, ADCYAP1, NOX4, HINT3, GSDME, DCAKD, TPM1, PISD, UBL3, PNLIP, SLC7A10, PDE5A, ALDH2, UMOD, FAM171B, PTH1R, SEC31B, TXN, IFI6, ARMS2, CLN8, ATP13A1, TTC1, POLE, BCL2L1, MCRS1, LRRC34, ARHGAP12, LDAH, YES1, LRIG1, C1orf116, ENO4, H1-5, SLC2A6, PLPPR2, RNF4, ZNF638, PLK2, SMLR1, HIVEP2, ZNF589, LYZ, ESRRG, ADAMTS9, ARHGEF26, WIPF1, PTK2, ADH6, SEMA4G, MACROD1, PTCD3, TMEM72, PHLPP1, TOP3A, HOXB5, FHL5, CFAP36, LDLR, SERP1, FUBP1, TFAP2B, NXPH3, FAM78B, ODAD2, RSPH9, TSNARE1, SPRY4, DNER, TRPT1, LRCH1, ABCB8, FBN2, EBF1, FAAP20, TNFRSF1B, DNAJC18, CCNE2, LRRC10B, PPP2R2D, ARHGAP21, THAP9, KLHL25, PIK3CG, NSF, ARHGAP24, CCDC6, CYP11B1, FRS2, UQCR10, ANKRD46, PREX2, TENT5A, CMPK1, MIA2, ADAMTS8, ATP8B3, NFU1, NAGPA, ABCC10, THAP3, TRIB1, SEPTIN9, HRCT1, SCFD1, TMEM229B, SNX8, PCNX1, NSMCE2, PLCB1, FMNL1, BTF3, HELLS, TAS1R1, ZFP91, LHFPL2, DLK2, THAP12, CACNB3, TCF4, UBE2I, FHL3, RPL10A, CYP2W1, WASL, STRN3, TMEM120B, PABPN1, RARRES2, CEBPZ, RSRC1, CCDC34, SOX7, MAST4, FOXD2, TMEM174, NEURL4, RBSN, FBN1, SLC14A2, EML1, EDEM3, AQP4, CACNA1C, GATAD1, HMGA2, ROGDI, SPSB1, NRIP3, SLC17A3, TMEM108, VDAC3, RORB, SWAP70, PLEKHH1, ICAM3, MXRA8, ZDHHC13, TCTN1, DCBLD1, CD68, MCMBP, NPIPB2, POLDIP2, AP4S1, METTL21A, FERMT2, PRDM16, SLC7A1, FDFT1, ALS2CL, TLCD5, SETBP1, GAN, GLIS3, MAP6D1, EEF1A2, HOXD1, USP36, TRMT112, LMO4, EBF2, TAMM41, DENND3, E2F8, IRAG1, FITM2, COX19, TNKS, SANBR, PLCE1, ALDH18A1, DSTN, ENPEP, MAPK10, TIE1, SRBD1, UNCX, CIMIP2C, HDAC9, MVK, FNDC1, SPATA2L, FOXL1, ADGRV1, PHLPP2, ADAMTS15, TRIM32, PDXK, ALG12, MANSC1, AMPD3, NAA60, SIDT2, GABRA2, TMEM176B, ADRA1B, BEND5, PIGX, SPATA31H1, CLCN6, ADM2, ULK4, BORCS5, MRPL57, LRRC37A2, FNBP1L, LRBA, MEF2C, ZNF358, SPOP, ARL3, OXER1, DMWD, ATP12A, C12orf43, PODXL, CRK, PGPEP1, MEIS1, EEFSEC, PRKD1, MSANTD1, ARNT2, DCAF16, ZNF672, ZFP36L1, CHST9, JPH4, GIMAP7, ZDHHC5, ACE, PNO1, FAM76A, SMOX, TRIM36, LYSMD4, MAP2K1, TRAF2, PDE2A, FIGN, CSTPP1, APOE, HOXA5, CDH16, CFAP298-TCP10L, SIX5, TUBB1, CCNE1, SYTL1, ME2, HOXC8, FBXO38, EPB41L2, TSLIG2, UTP25, CDC123, CTDNEP1, SLC4A7, NSG2, RRP1B, CHIC2, PPP1R1C, HHIPL1, CDH11, SRRM1, SLF2, JAZF1, ARL14EP, SUGCT, MAPKBP1, OSR1, MICU2, GIMAP2, CFAP251, CDH13, PRDM8, ARHGAP42, RPL6, ZFYVE1, DGKH, PLEKHJ1, BMPR1B, GAPT, WNT2B, ABHD5, TSC22D2, ACTN1, LFNG, SLC7A5, CADM2, CCDC71L, COX4I2, MED8, PNPT1, CFAP68, ZNRF3, MED19, CDK1, PRDM6, SLC24A3, CTSS, TBXAS1, OLA1, KPNA4, AGPAT4, GPR20, SHROOM3, NUDC, PCCB, SPATA17, ZNF100, UFSP1, DLX5, C8orf88, KMT5B, SLC12A2, GNPNAT1, TMEM141, ASCC2, PSMD7, CBLC, PRKAA2, ELOVL6, RBM33, ZNF429, CD180, FOXE3, ZFHX4, TMEM9B, PPP3R1, IGFBP3, BAG5, MAPKAP1, SELENOK, NCOA7, TEX2, EXOC6, ARL5B, MRO, ADAT1, PITPNA, LEF1, BORA, MERTK, CDKN1B, SCAI, CLP1, PTPRS, NR2F2, RPAP1, ARFGAP1, GAS2, POC1B-GALNT4, SLC1A1, ORM2, JAG1, IHO1, PHTF2, DNAJC27, SPAG16, ZBTB6, DNAAF8, KIAA1217, EIF2AK4, CDK14, DSP, DMPK, CTNNB1, CNTN3, CRYAA, PDE10A, RXFP2, GYS1, CHKA, SIRT1, USP48, HUS1, GRB14, PHACTR4, LANCL1, UBLCP1, RERE, ADRB1, CARMIL1, PRDM11, NCAM1, CTSO, JAKMIP3, SLX4IP, SMIM22, FGR, KLF12, NSUN7, LSP1, LRRC70, GTF2E2
Column: 13073_2025_1472_MOESM1_ESM.xlsx-Table_S11-ENSEMBL_id_protein

Genes (1025): AEBP2, KANK2, BTBD10, ZNF672, RBM33, ULK4, KLF5, KLHL25, PRADC1, PTPRS, OXER1, RBM47, TRIM36, MTA3, PODXL, SMIM22, SNX5, GAN, HOXD3, PABPN1, PIK3R1, ARHGAP12, MAPKBP1, SP140L, FGR, TEX2, MSANTD1, RRAD, TSPAN31, RPAP1, RNF168, MAP6D1, MACROD1, CTDNEP1, MRPL23, TMEM108, JAKMIP3, EBF1, TCF21, KCNJ11, HFE, LIN54, STXBP2, NRIP3, PLAC9, SPATA17, RYK, DMAC2L, ZFHX3, TSHZ2, MZT1, ZPR1, RNF4, IRX1, LSM1, ERI1, POLI, PRKCD, SPAG16, ZNF618, PELI1, CACNA1D, ARHGAP21, SYNE1, CCNT2, ATXN1, HSD17B14, SLC25A26, ZNG1A, SLX4IP, CENPN, SLC25A37, H2BC15, DYNC2LI1, KMT5B, CDH13, PEX13, SHROOM3, LYRM1, ATP11A, ARHGEF16, RGS7BP, PTH1R, DDI2, SCMH1, NUDC, ATP13A1, MRAS, AKAP10, MEIS1, SLC7A10, NSG2, PDE4C, NHLRC2, ATP2B1, TSPAN14, HUS1, PHTF2, USP50, ADH6, FIP1L1, SETD1B, SERP1, THAP12, FIGN, ERBB4, PTCD3, NPNT, LRRC70, BICC1, ADK, USP48, CHST9, TRABD2B, MRPL57, ABHD8, PDGFRA, SEMA4A, CACNB2, TNKS, TRIM73, CACFD1, UGP2, ERLIN1, DSP, OLA1, TMEM72, REEP1, CTSS, ASPM, RHOB, AKR1B15, MED13L, LRPPRC, GMDS, RSPH9, TP53INP1, GAS2, ATP8B3, ZNRF3, CARMIL1, PSMD11, TMEM174, SDHA, SRBD1, MICU2, RAPGEF5, CHKA, SSPN, GABRA2, PP2D1, PLEKHJ1, CBLC, PREX2, PPP2R2D, TCF4, ZDHHC13, PLCE1, FBF1, WDR7, GIMAP5, TNRC6A, ODAD2, IGF1, DAG1, SKAP1, QKI, FOXE3, E2F8, ICAM3, ALS2CL, MAD2L2, PRKCE, POC1B-GALNT4, WT1, ADCY7, DMWD, PNLIP, RASL11A, ITPR2, LIN7C, PLEKHA7, DNAAF8, ABHD5, BCAR1, HRCT1, CPEB4, CCDC184, UBE2D1, DDHD2, ADCY3, LDAH, TNFSF12, HOXC10, KIF11, OPRL1, TNFRSF1B, UNC5C, NDUFS7, ANAPC10, MED8, CAMP, GIMAP2, BEST3, LRBA, OSBPL3, DNAJB4, RGS6, UBLCP1, KIAA0753, AFG1L, LCN12, LMO4, GPR63, DLK2, ZBTB38, NCOA7, WDR72, TFCP2L1, TIE1, GPD1, SNX8, PHETA1, PHACTR4, LCORL, ME2, LXN, PSMB5, CCDC71L, ZBTB10, TCF7L1, ARL15, CFAP70, BMERB1, CLINT1, MAD1L1, SLF2, COX4I2, LYZ, SMARCD1, MRC1, C22orf31, THADA, SLC6A3, METTL21A, NXPH3, POP4, ADAT1, FOXD2, GRHL2, MIS18A, GATAD1, MYRFL, PIGX, C12orf43, NGF, NMT1, ZNF652, CWC27, DEPP1, BNIP3, MYO1D, EYA1, GSDME, PIK3CG, POLL, ISL1, KAT2B, GPN1, HIBADH, SYT1, ZNF429, HIPK2, CFAP251, JPH4, CHP1, TMEM165, HIVEP3, BNIP3L, SPATA31H1, ARHGAP29, IPO11, CLN8, SOX5, KLHL29, ARRDC4, TMEM9B, E2F3, SANBR, FDXACB1, TPM1, CEP170, TMEM176B, ABI2, DAZAP1, C12orf75, IRAK1BP1, FMNL1, DDB2, SNX31, REPIN1, PTK2, HOXC8, RPL6, PALLD, BCL7A, CACNA1C, FAM171B, UBE2E3, MGRN1, NSF, BCL2, EMSY, TENT5A, SLC5A11, SLC8A1, PLEKHS1, PDE5A, MAP2K1, MAST4, COA3, TRIM32, SRRM1, LRRC69, CLIC4, PDE11A, IFI6, RPL10A, DDX47, GIT2, FNDC1, TOMM7, IK, HOXA5, PPFIA4, BMAL1, EIF2AK4, CRYAA, GPR20, PET100, ADAMTS9, BDNF, TBXAS1, PRDM16, FCMR, SEC31B, SETBP1, DLX5, UTP25, ARFGAP1, TSHZ1, ELOVL6, BEND5, ESD, TSHZ3, PPP3R1, TMEM161B, EBF2, CHAC1, RERE, BMPR1B, PRKN, FN1, CEP152, FAAP20, PRICKLE2, ATG9B, TRIP12, ANKRD46, MYEOV, FAM219B, DNMT3B, SLK, MRPS6, MCC, BACE1, MEF2A, KLF12, PHACTR1, MAPK11, SOX6, SNX24, EDN2, GPBP1, NRIP1, IER5, DCAF16, MPP7, EDN1, CFAP68, TBC1D19, SLC7A1, CCDC34, DCLK2, ASB8, AGAP5, TMBIM1, ARID1A, RAF1, IDH2, ERCC1, NSUN7, SLC35E2B, MAP3K13, WIPF1, PPM1J, ARL3, SLC1A1, SLC15A2, CYP11B1, HGFAC, ABCB8, CTSO, GAPT, DCAKD, SLC35F1, CWF19L2, BORA, PITPNA, PCDH18, CEBPZ, ASTN2, COX14, RPS10, ATAD2B, RXFP2, STRN3, MRO, CMTM5, LRSAM1, WNT3, CCNE1, SLC20A2, TNIP2, COX19, SMLR1, BRD7, EPB41L2, GDAP1L1, CAND1, COG2, ZNF585B, GTF2E2, PGPEP1, BMF, ZBTB2, TBX2, CIMIP2C, PPP6R3, REEP3, ZFP36L1, ZNF521, RBSN, ADRA1B, SLC24A3, NAGLU, AKAP11, FUBP1, THAP9, SLC4A7, NCR3LG1, SKA3, LATS2, PNO1, CEP112, LHFPL2, CLP1, CDKAL1, ATP12A, SPSB1, TNS3, DSTN, RGMB, NDFIP1, ZNF100, SP110, PAWR, NADK, RGS19, PLEKHG1, NAGPA, AOC1, FOXF1, MED19, GNPNAT1, MPPED2, SCARF1, CLDN23, CNTN5, SEC61A1, MIEF2, CCNE2, ALDH2, CASP9, FGD5, FAM174B, FOXP1, PPARD, TAS1R1, TRAPPC9, MCRS1, LDLR, LRCH1, SLC39A8, ZNF827, PEX14, LRRC34, COPB1, TOP3A, TAS1R3, ENPEP, LOXL1, KDM5A, TTC28, LDAF1, VPS53, SWAP70, YWHAE, UMOD, TXN, VGLL4, ADH4, NPM3, TAMM41, MVK, ZFPM2, ATP1B1, HOXA2, FHL5, GIMAP7, PLPP3, PLK2, CHIC2, NFU1, CDH11, CSTPP1, EFTUD2, LRIG2, SDCCAG8, ARHGAP42, MYH7, TBL1XR1, FARP2, FDFT1, BCDIN3D, CMPK1, FBN1, AP1G1, ILRUN, TRAF2, HELLS, UBE2I, RCOR2, LDLRAD2, ENTPD4, SNX11, EMID1, PARP4, SLC4A1AP, LANCL1, ANKIB1, PSMD7, ATPAF2, GUCY1B1, TDO2, SPATA2L, TASOR, CDK14, GALNT9, FOXC1, EXOC6, DNAJC18, MAP9, CEP68, SBF2, NSMCE2, ALPK3, PCCB, EEFSEC, ACMSD, MSRB1, SEC14L1, NOL8, IBA57, GSPT1, FHL2, PDE10A, NOX4, ASB2, C1orf116, GMPR, IKZF2, MYOZ1, C17orf75, IGFBP3, CHN1, METTL15, YES1, COMMD7, RNFT1, CLDN12, LGR4, SELENOK, RSRC1, CYP1A1, PRORP, HTR4, CD46, BCAR3, AQP4, CYP2U1, TRIB1, MAPKAP1, RELA, ADRB1, LRRC10B, FRS2, ADM2, MME, ENO4, POLDIP2, FOXD4L1, SUB1, AKAP13, UNC45A, IHO1, ARNT2, HEY2, AGBL2, TTC1, FANCF, ARVCF, SLC12A2, ZMAT2, PRKAA2, CDH16, FES, SGIP1, ASCL2, LRGUK, STMN3, USP36, CLOCK, ANO1, PSMD5, H1-7, CFAP36, SIDT2, PRDM8, NAB1, CADM2, JAZF1, RPS6KB1, APOC3, BANP, HAUS3, ARNT, RARRES2, NR2F2, RORB, SYTL1, CREB5, HOXC6, RHCG, PCNX1, ZFAT, ROGDI, SIRT1, MCOLN1, COPRS, UTP11, FAM47E-STBD1, TMEM141, JAG1, SGCD, NTHL1, CDC123, NAA60, PPAN, CLEC18A, TUBB1, ARHGEF26, PEPD, AKNA, GFPT1, LSP1, TM7SF3, TMEM229B, TSLIG2, CD68, COL27A1, ARL14EP, ALG12, ORM2, KIF24, MCMBP, SIX5, ARHGAP24, SLC16A1, MR1, NEURL4, CATIP, CD180, RRP1B, WASF3, CCDC186, THEM6, RAB11FIP5, HMGA2, USP38, ARMS2, THBS2, CYP2C18, TEPSIN, UNCX, PPP1R1C, PNPT1, ZNF467, MYO9B, SLC14A2, HDGFL1, NGFR, TFAP2B, TSPAN2, MAPK4, TMEM120B, NIBAN1, ADGRV1, BTF3, TMEM256, LRRC37A2, TMEM176A, HMGA1, CAMK1D, EFEMP1, ARHGAP25, FBN2, TMEM183A, SCAMP1, ADAMTSL2, DIXDC1, ASCC2, HOXB5, SCFD1, PSMB7, MEX3A, MANSC1, KIAA0513, CCDC6, FGGY, BAG5, LYSMD4, GOPC, ZBTB6, EML1, FHL3, SLC5A3, NOD2, RAPH1, MESD, AMBRA1, HEATR5B, CYP2W1, DGKH, ABLIM3, SENP2, CNTNAP5, PRR14L, CRYGS, MYNN, CDYL2, CCDC77, POFUT4, EEF1A2, PCSK2, ESRRG, PHLPP2, PDE3A, PSMA6, AP5Z1, PRKD1, FERMT2, PHF21A, EDNRA, KIAA1217, ABCC10, MAPK10, FITM2, GALNT4, SMOX, KYAT3, SMOC1, EDEM3, MRPL55, ALDH18A1, DNAJC27, ITPRID2, ITGB5, RASIP1, DENND3, KRTCAP3, ATP5F1D, HIVEP2, ESR1, PRL, MKLN1, TRMT112, NEK10, CPSF7, PDE2A, OGN, NPR3, PTGR3, PALM2AKAP2, TEX14, PLCB1, GIMAP4, ITGA9, HINT3, ATP9A, RND1, RADIL, DENND1B, DNER, POLE, YEATS2, CTNNB1, CEP120, ZNF263, MARF1, KPNA4, CHD6, FNBP1L, ISCA2, GOSR2, ALDH3B1, SRFBP1, LTBP2, WWP2, HAAO, PREX1, VDAC3, WASL, CDK1, KLLN, CLCNKA, PACRG, SOS2, ZNF638, SORCS3, AGAP9, HDAC9, SAMD5, RMND1, LFNG, HSF2BP, GYS1, THAP3, COL21A1, LNPK, IRF5, SPATS2L, PNKD, IMMT, RGCC, ADCY5, ARFGAP2, SUGCT, SLC2A8, PRELID3B, NKD1, STN1, CACNB3, ZFHX4, TCF7L2, HOXD1, HERC3, FAM131C, SAYSD1, CTSD, TIAL1, UPF3A, SLC7A5, UQCR10, SLC25A33, PRDM6, GLIS3, SKAP2, PISD, RABGAP1, SPPL2A, AP5B1, TSC22D2, ARHGAP15, LEF1, TYR, FNDC11, STAG1, SLC2A6, PTPRD, AGPAT4, PRKCZ, NCAM1, UBL3, IRAG1, NUDCD1, SOX7, CDKN1B, NEIL2, CCDC66, EIF5, CBR4, ACE, HSPG2, MYO15A, ADCYAP1, PINX1, PRDM11, CNTN3, RNF130, FGF5, SEMA4G, RABEPK, MXRA8, ZNF385B, UFSP1, FAM78B, VPS29, UBASH3B, CTSZ, PPM1E, TLCD5, IGF2BP1, CAST, NCALD, GPATCH2, AGTRAP, ZNF423, ZNF589, NSUN6, APOLD1, HTRA1, C8orf88, SRF, ADAMTS15, AP4S1, CRK, SORBS1, PLEKHH1, HHIPL1, GRB14, FBXO38, PLEKHF2, RNF145, FBXL7, OCIAD1, ZFP91, CLCN6, H1-5, VMA12, AMPD3, F7, PSMD14, BCL2L1, LRIG1, ZNF257, TSNARE1, MRC2, PHLPP1, BORCS5, ZNF365, KIF5B, ZNF358, ADAMTS8, MERTK, SLC17A1, SPOP, ADO, MUSK, KIF6, APOE, STEAP1B, TCTN1, FOXL1, ADM, DCBLD1, TRPT1, ARRDC5, IMPA1, GUCY1A1, PLEKHF1, ZDHHC5, ACTN1, NOLC1, MEF2C, TWIST1, NUCB2, SFMBT1, HERC4, CYP20A1, ARL5B, SCAI, COBLL1, FAM76A, MIA2, ROR2, BCL11A, DMPK, HHIP, SLC17A3, PTGDS, SLC2A12, ARFGEF2, FOLH1, RPL21, FOXO3, TRIM47, HECTD4, RASA2, ZFYVE1, PDXK, OSR1, WNT2B, SPRY4, TXNDC5
Column: 13073_2025_1472_MOESM1_ESM.xlsx-Table_S11-HGNC_symbol_protein; 13073_2025_1472_MOESM1_ESM.xlsx-Table_S11-exposure

Paper: PMC12079859 (part 2 of 2)
